Paper: PMC10726524
Gene lists read by software from the paper's tables and supplementary files (Rummagene). Names were converted to human gene symbols, whatever the organism studied; row order is not kept.

Column: 13059_2023_3129_MOESM3_ESM.xls-transition_cells_DEGs-names
Caption: that T cells can enter the CSF through the choroid plexus for immune surveillance [2**3**]  Additional file 3: Table S4. Differentially expressed genes in transitioning cells in MS dataset
Genes (263): ACTG1 ACTN1 ADTRP AKAP9 ALOX5AP ANKRD26 ANXA1 ANXA5 AP3M2 APMAP APOBEC3G AQP3 ARMH1 ASCC3 ATP2B1 B2M BCL2 BHLHE40 BIRC3 BOD1L1 BTG1 BTG2 C12orf75 C1orf162 C1orf21 CAPG CCL4 CCL4L2 CCL5 CCR6 CCR7 CD40LG CD52 CD55 CD7 CD74 CD8A CD8B CDK2AP2 CDK6 CEP290 CHMP7 CISH CITED2 CLIC1 CMC1 CORO1B CRIP2 CST7 CTSA CTSC CTSW CX3CR1 CYSLTR1 DDIT4 DUSP16 DUSP2 EEA1 EEF1A1 EGR1 EOMES EPHB6 EPSTI1 F2R FAAH2 FCGR3A FCMR FCRL3 FGR FHIT FOS FOXP1 FOXP3 FXYD1 FXYD7 FYB1 FYN GATA3 GBP2 GBP4 GLUL GOLGB1 GPR25 GSR GSTM2 GZMA GZMH GZMK GZMM H1-2 H1-3 H1-4 H2AC6 H4C3 HCST HLA-B HLA-DMA HLA-DPA1 HLA-DPB1 HLA-DQA1 HLA-DRA HLA-DRB1 HLA-DRB5 HOPX HOXB2 HRH2 HSPA1A HSPA5 ID2 ID3 IER2 IFI6 IFITM1 IFITM2 IL10RA IL6ST IL7R INPP4B IPCEF1 IQGAP2 IQSEC1 ISG15 ITGB1 ITGB2 ITM2C JUND KLF2 KLRB1 KLRG1 KLRK1 LEF1 LGALS1 LGALS3 LIMA1 LIMS1 LPAR6 LRIG1 LRRN3 LTB LYAR LYST MAL MAN2A1 MARCKSL1 MATK MSMO1 MT-ATP6 MT-CO1 MT-CO2 MT-CO3 MT-CYB MT-ND1 MT-ND2 MT-ND3 MT-ND4 MT-ND4L MT-ND5 MT-ND6 MT2A MX1 MYC MYH9 MYL6 MYO1F NELL2 NFKBIA NFKBIZ NKG7 NOSIP NPDC1 NSG1 NT5E OSM PARP8 PASK PBXIP1 PCSK1N PDE3B PDE4B PDE4D PDE4DIP PIK3IP1 PIM1 PIM2 PLEC PLEK PLP2 POLK PRDM1 PRF1 PTGER2 PTGER4 PTPRC PYHIN1 RASSF1 RELB REV1 REV3L RGCC RNF214 RPLP0 RPLP1 RPS8 S100A10 S100A11 S100A4 S100A6 SAMD3 SATB1 SCAI SELL SESN1 SESN3 SH2D1A SHMT2 SLAMF7 SLC40A1 SLC5A3 SLFN5 SMCHD1 SOCS1 SOCS3 SPTAN1 SRGN ST8SIA4 STAT1 SYNE2 TAGAP TAGLN2 TBC1D4 TCF7 TGFBR2 TIAM1 TIGIT TIMP1 TMSB10 TMSB4X TNFRSF18 TNFRSF4 TNFSF8 TPM4 TPR TPST2 TPT1 TRADD TSC22D3 TSHZ2 TSPYL2 TTN TUBA1B TYMP UBXN11 UCP2 USP10 USP15 VCL VIM XAF1 XBP1 XCL2 ZC3H12A ZEB2 ZFP36L1

Column: 13059_2023_3129_MOESM2_ESM.xls-tradeseq_concat_MS_sig-Unnamed_0
Caption: that T cells can enter the CSF through the choroid plexus for immune surveillance [**2**]  Additional file 2: Table S3. Differentially expressed genes identified by tradeSeq in MS dataset
Genes (46): ADAM12 ADGRG1 C1orf21 CCL3 CCL4 CCL4L2 CCR10 CCR6 CD160 CFH CMKLR1 CX3CR1 CXCR6 E2F2 EPHX4 FCGR3A FCRL6 FGR FUT7 GNA15 GPR141 GZMB GZMH HLF IFI27 IGFBP7 KCTD15 KIT KLRF1 LGR6 LILRB1 LMNA LTK MATN2 ME1 PTGDR2 PTPN13 RORC S1PR5 SH2D1B SLAMF7 TMEM171 TNFRSF11A TNFRSF18 XCL1 ZEB2
